Paper: PMC9081443
Source: Rummagene, which extracts columns of genes from supplementary tables. Genes are given as human symbols even where the study used another organism, and not in the table's order.

Column: Table1.XLSX-Sheet1-Symbol
Caption: Click here for additional data file
Genes (191): PTGS1 CXCL2 NCF1 DRD5 ABCG2 CHRM4 PRSS1 CHRNA2 ERBB2 RASA1 ADH1C DRD1 BIRC5 CYP1A2 AKT1 SELE MAPK8 CDKN1A AKR1C3 PCOLCE CASP1 MAPK1 SLC6A2 MGAM MAP2 ADRA2A PSMD3 IGFBP3 DIO1 KCNH2 AR SLC2A4 EGF CHRM5 PPARD HIF1A RASSF1 IL10RB NQO1 CCL2 GABRA1 CHRM3 PDE10A ACP3 ADRB1 RELA TP63 CXCL11 NFKBIA HSPA5 HAS2 PPARG ADRA1D CACNA1S HSP90AA1 AKR1B1 CYP3A4 MAOB CALM1 RUNX1T1 CLDN4 IFNGR1 SLC6A4 F2R MMP3 HTR3A SLC6A3 STAT1 NOS3 TOP2A NCOA1 EGFR BCL2L1 RAF1 BCL2 COL3A1 ADCYAP1 PON1 PLAT GSTM2 PTGS2 PPARA F7 MAPK14 HMOX1 HK2 CASP8 CHEK2 AHSA1 NR3C2 DUOX2 CHEK1 IL2 NR1I3 CDK1 CYP1A1 IL1A ESR2 MMP9 ADRA1B PTGER3 CAV1 PRKCA MAOA RB1 CTSD VCAM1 ACACA SULT1E1 NCOA2 NFE2L2 MPO IRF1 SOD1 IGF2 CCND1 DCAF5 TOP1 HSPB1 PRKCB IL6 CYP1B1 ERBB3 CCNB1 NR3C1 RUNX2 NPEPPS E2F1 LTA4H CTRB1 CHRM2 GJA1 MMP2 PLAU CHRM1 ADRB2 DPP4 ADRA2C JUN CDK2 IL1B KDR PGR INSRR ELK1 MYC PSMG1 THBD POR ESR1 IKBKB ICAM1 GSTM1 PARP1 SERPINE1 COL1A1 SPP1 MMP1 CASP9 HSF1 BAX CXCL10 CASP3 GSK3B OPRD1 CD40LG CCNA2 ODC1 CHUK F3 PPP3CA CRP NR1I2 NOS2 SCN5A GSTP1 SLPI EIF6 FOS E2F2 ALOX5 VEGFA OPRM1 MAP2K4 AHR GRIA2 ADRA1A TNFSF15 ACHE RXRA RXRG

Column: Table6.XLSX-Sheet1-Symbol
Caption: Click here for additional data file
Genes (11): MAPK1 CDK2 HSPA5 ESR1 VCAM1 AKT1 EGFR MYC CDK1 HSP90AA1 HSPB1

Column: Table2.XLS-AD-related_DEGs-The_detailed_information_of_AD-related_DEGs
Caption: Click here for additional data file
Genes (691): CEBPB IL18RAP CREBRF LY96 MYL6 ARHGAP27 CST7 PARP4 SLC15A3 EMG1 MMP25 VPS36 DBI RPS29 ANPEP GTF2A2 RSL24D1 ATP6AP1 NPC2 CFDP1 ZMYND11 MKNK2 STAT6 HK3 ITGA5 BEST1 CPEB4 SCAP MRPL36 PRF1 ANKRD12 SELL SRGN ZCCHC17 LSM5 PTAFR BTBD10 POMP SCO2 BEX4 NOL12 S100A11 CHMP5 ARHGEF2 APMAP SLC16A3 RPL12 MBOAT7 PCBP1 TAF7 PRAM1 SEMA4A HELZ ACSL1 MRPL13 RGS18 ENO1 CHST15 PRMT2IP SPI1 DNAJA2 CWC27 CCND3 POTEF COPA LARP7 ATP5F1E COX7B NT5C2 VIM ATG2A ELF4 FES FAM107B ODAD4 PRDX1 POLR2A RPL30 ATP5PO TOMM5 DGKQ RPF1 EML4 RSL1D1 GMFG TUBA1A CAPN15 COX17 RPL36AL RGS10 ADAM8 CD14 SORL1 PIAS1 NDE1 TOMM6 RPL24 ITGB2 MRPL51 LAMTOR3 AGTRAP SLC15A4 DENND1C HDDC2 STAT1 SELPLG RTRAF PSMA2 CETN2 RGS19 TACC3 S100A10 HLA-A MICAL1 SLC75A1 HMGN1 SF3B4 ARAP3 VAMP8 MXD1 ADAP1 CCDC59 ATP5MG HSPA1B MRPL22 MYO1F CDC42SE1 ARPC3 HBG1 ITGAM TMCO1 ACADM SHKBP1 GLRX TMEM60 ZCCHC7 RHOA GPSM3 RIPOR2 ANXA1 RPF2 CIAO2A NKG7 COPS4 LASP1 DENND4B S100A12 GIMAP7 DOCK2 NBEAL2 VCF1 AKR1C3 TMEM59 CMTM2 FGD2 RWDD1 PSMD14 ITPRIP CREBBP NDUFB6 RPS27 EEF1G OSTC RHOG TIMP1 EEF1A1 RPL39 NDUFA2 JUND RPS6 POLR3GL INTS3 HFE ARHGAP9 RPS27L MYH9 CORO7 GNG11 MRPS22 PLOD1 VSIR ZNHIT3 LLPH MBD6 H2AC19 RHBDF2 DYNC1H1 CYTH4 LRCH4 TRAPPC14 COX6A1 LDHB LPAR2 MRPL17 NDUFS5 ZC3H15 MDH1 DNAJC28 RPL26 LSM14A ACTR6 TUBA4A SNRPB2 CFLAR KLRB1 ATP6V0B FLOT2 GRN CLEC4A COX6C BCKDK NSA2 COX7C ACTN1 SF3B6 EEF1E1 GPBAR1 HSP90AA1 METTL5 MYADM CRISPLD2 EIF3E SLC16A12 SLC9A1 DDX1 PSMC6 RPL15 ASGR1 OSCAR SNRPG URI1 PIGY BICD2 SEL1L3 H2AC18 CTCFL COMMD3 TYK2 RPL7 LCP1 GPR18 TBCA SOD1 NUCB2 ICAM3 PCNP BASP1 DPEP2 RYBP RPAIN GTF2B NDUFB3 TMEM126A CD3D RPL17 ZNF467 CFAP68 HSPA8 VPS9D1 VPS37C TCIRG1 VPREB3 LSM1 BEX2 CD19 CST3 VCAN TSPAN32 CDC26 SUN2 H4C3 RBM34 RXRA RAC2 RPS25 PSMA3 IRF1 PADI4 RPS23 CLC C9orf78 WARS1 CD58 NIFK HIGD1A ZSWIM8 TKT TPST1 TRAPPC4 RPL35A CYP4F3 IFT25 TMEM91 PSMA6 CTSS TAP1 UQCRHL RAB11FIP1 UCHL3 MEGF9 CCNJL COQ5 RPL3 TMEM140 PLCB2 CEBPD IGF2R PCNX1 EIF2AK2 FCER2 ACTN4 PSMC2 FOS SRP14 FRAT2 SIGLEC14 TGFBI PBDC1 METAP2 RAB11A SLC2A3 MYO1G PPBP CTNNA1 FRG1 RAB40C NUCB1 ATP5F1C HLA-B MMP9 TBC1D15 TMEM126B GTF2H5 KLF2 SIRPA BRSK1 SMAP2 VPS29 CFD LAMP2 IAH1 WBP2 RPS17 DEK TXN PFKFB4 GRK2 TTC38 NFKBIA REEP5 EHD1 REXO2 MYO18A FAM53C MAST3 COX16 DNAJA1 FKTN NOP58 SSH2 PPA1 RPS20 CSF3R HLA-F LRP3 DRG1 RPL11 HAT1 ZMAT2 SYT11 ANAPC13 SLC7A7 THOC7 GLRX3 EFHD2 COPS5 ARHGAP4 ID3 CD79B PPP1R2 MTHFS YIPF3 ATP6V1G1 GNS APBB1IP CMC2 GLA UQCRQ UQCRH TMEM87A TMEM154 KPNA4 SRRM2 AKNA ATP5MF DGLUCY CRBN PANX2 FCRLA SHISA5 SESN3 OCIAD2 RPA3 ATP5MJ RPL35 ENY2 PPP1R18 B2M ATP5PB CLIC3 VDAC3 LSM3 NDUFB2 SELENOK SRRD RPL6 TXNDC17 TOMM7 FCER1A CD72 GPR183 COMMD6 H2AZ1 LYRM2 ACAT1 IGBP1 MRPL33 RPL41 VBP1 TNFSF10 SYTL3 GNAI2 ATP5PF PSMA4 RPS3A IL10 NUBPL RPL22 EEF1B2 NOP10 H2BC21 FAM32A ACTR10 CALM2 XPO6 DPY30 ECHDC3 EHBP1L1 PCMT1 EIF1AY CD163 HLA-DOB CLCN7 LILRA6 EMC3 DNAJC8 ITPK1 NIBAN1 PSMB1 NCSTN FGD3 RPL27 NPEPL1 SH3BGRL3 HELZ2 C5AR1 ATG16L2 RPS12 SUB1 MAGOH OSER1 CYBA PCMTD1 MSN GPBP1 IL17RA MICU2 ATP6V1D CD79A LILRB3 RPS18 RPL21 EPN1 PPP2R3C SH2D1A CFAP418 AIF1 SERPINA1 ANKS1A CYTH1 TMA7 RPS15A FPR1 HLA-DQB1 RPL23 SP1 B4GALT5 CSNK1G2 SSBP1 CARD8 TREM1 YPEL5 UBA7 CLDND2 LAMP1 KLF6 TRIM21 PPIAL4A SLU7 GLIPR2 SF3B5 ZBED5 MYO9B LILRA2 LRP10 SLC35A1 TMBIM6 TPT1 SBNO2 COXFA4 TXNDC12 AIDA FNBP1 RPL9 RPS27A PFDN5 GPN1 RPS4X ZYX NDUFA1 RPS8 ARID3A RNF24 PILRA HCK CXCR1 ASAP1 PLEKHG3 PI3 MAP3K7CL COX7A2 MTIF3 DUSP1 ATP5ME DENND3 RIOK2 ANKRD30B PSAP NAGK MMADHC S100A8 REM2 TMEM258 CKLF PLIN3 HSPA1A PGAP6 ITGAL UNC13D C1orf162 ADAR ADGRE3 TMSB10 MITD1 SLC12A9 EIF3D RPS14 FKBP5 CFL1 CD93 IRF9 SNX2 AKAP17A RBX1 SARNP TNFRSF1B SRP19 SKIC8 HINT1 PLCG2 TRANK1 PSMB10 SEC11A FCGRT PLAC8 CWC15 CAPZA2 CISD1 CA4 H2AC20 BTF3 FRAT1 CTSW CUX1 CLNS1A ANKRD49 CD52 PTGDS LPP IRF2BPL HSPE1 FBXO7 MRPL50 TLR5 TBC1D10C LSM7 MRPS18C PGLYRP1 DPM1 DYSF HBG2 AP1S2 CEBPZ CSF1R VAMP7 WAS NDUFA6 TBXAS1 ROMO1 RPS10 ZNF486 ERH RBM23 TAX1BP1 AMY1C HEXD FCN1 KCTD12 OPTN SLC11A1 HCLS1 MRPL32 SNX27 RPS24 RBIS SNRNP27 ZNF281 CUTC NDUFS4 HLA-G DNAJC9 SNRPD2 ATP6V1E1 ASNSD1 MRPS21 IL18 WASHC3 UBA1 RPS13 SLIRP RPL4 RPL5 SET EMILIN2 RPL13A ITGAX TPP1 STAT2 ADGRG1 GATAD2A ODC1 SEMA4D SEC11C LYN MCMDC2 PLRG1 MOB3A EIF4A2 POLE4 SS18L2 TOMM20 STXBP2 PGGHG FPR2 TYROBP ANXA3 SLC44A2 PNPLA2 GZMA UFC1 PPM1F CBL STX8 GNL2 ITPRIPL2 ABTB1 MRPS17 PDE4C ULK1 RPL31 TLN1

Column: Table2.XLS-MDD-related_DEGs-The_detailed_information_of_MDD-related_DEGs
Caption: Click here for additional data file
Genes (913): S1PR3 MAML1 NR1D2 CD151 AGFG1 MCEMP1 SLC26A8 SERPINB2 PCID2 GIMAP7 MRPS28 SIRPB1 ZNF540 SIAH2 GALNT11 PLXDC2 L3HYPDH VSIG2 EIF5A2 ARNT2 RPS17 GEMIN6 SVOPL ZBTB9 ID3 GEN1 OPRPN PDK4 RAD51D SGCE ORC5 SLC24A3 GIMAP2 PTPMT1 PAFAH1B3 RPL8 COX8C CLEC1B DIPK1A ZMYM6 ADAMTSL2 CD1C PFKFB2 ELAC1 CWC15 ANKS1A C5orf63 STAT4 RASGEF1B ZNF141 COXFA4 PAMR1 XPO1 OSCAR FCRL3 KIF20B ZNF709 RPL34 KMT2A DORIP1 TRIM71 SIPA1L2 C19orf33 PRRG4 RAB30 LCN2 RPL27 RAB13 NOL8 VSIG1 PCDHGA9 PTPN4 VEGFC FZD5 NARF NUP205 CD247 SINHCAF SKAP1 DSC2 SEC31B KRT82 EIF4B C18orf21 KIAA1958 RPS27L EARS2 FOXQ1 ABAT CTSA PAQR9 SPEF1 XYLT1 FBXL19 VIM TRAF3IP3 EXOSC9 CHIT1 ZGRF1 ASGR1 NPIPA1 DDX60L STX17 GASK1B CTSD LOC389831 KIF21A CEACAM6 FAM3B MED7 S100B PDXDC1 FUCA1 CCDC170 DIS3L2 MXD3 PLEKHA1 NRCAM ALDH3B1 PLA2G7 FOLR3 DNPEP MALL FUT8 TEFM RAD50 PARM1 FCAR MMP9 CHIC1 GP1BA GTF3A EML6 HOXC13 SH2B2 NCALD C1QTNF2 MROH6 RRAS2 LTBP1 LYAR RNF135 RRAGD BCL7A FUT7 CLEC4E DAO TRIM32 CEBPE SLC22A4 ARG1 SLC10A1 ZBED8L PYHIN1 HOXA11 PIGU ZNF567 NCEH1 CSNK1D MBNL2 KLHL20 NDUFAF5 SEPTIN6 SHTN1 KRT33A C1RL ARL4C RPS10 TRIB2 TDRD9 ITGB5 NIPAL3 SIRPA PITPNM1 ZNF473 ECHDC3 GALK1 TECPR2 RBIS RBM20 GLRA1 KDM4C CNOT9 VSTM1 RPF2 SLC23A1 F5 SELP GPR174 DLGAP3 RCAN3 HLA-DPB1 PPP3CC ZFP90 NDST1 PTPRK MRPL48 PPP6R1 PCSK7 TMEM50B CNNM2 CFAP126 ELANE CYP1B1 GNA15 CNST DEFA5 SYTL2 NTNG2 KLF12 SCAF4 DCBLD2 ITGA2B RTTN SIRPG ATF7IP2 ST3GAL5 FSCN1 BTBD8 SRSF3 C1orf50 IFT56 SLC28A3 CLNS1A REPS2 LMTK1 TTYH3 CD83 ZNF766 SOCS1 TNFAIP6 PPP1R26 SNRNP200 COBLL1 SDHD LARS1 MRC2 STK32B RHD GUCY2D NPW PRR3 FNDC7 CD48 ANKRD9 FHIP2A BTN3A2 CDX4 MAOA MYC F2RL1 RPL15 SLAMF7 SLC44A1 MAP3K15 FCHSD2 IRS2 TCEAL1 ANO10 PGLYRP1 TRA2A MRPL11 ARHGEF11 PTGR3 OR2B3 ZNF268 TIMP2 DYNLT2B NUP43 TOLLIP AQP1 C12orf57 TFEB PARP15 CPAP RPS7 TKTL1 LBH ZNF789 JOSD1 ZNF532 SLC7A6 MRPS33 EEF1AKMT1 GYG1 CEP78 SLC9A8 TBXAS1 RPRML KIF3C GHR ZNF134 CCDC50 OXNAD1 DDX17 CLIC4 SEPTIN1 RNASE4 PF4V1 SBSN CLOCK ANKRD22 GRB10 SLC8A1 CRYGS LRRC42 CCDC7 IL13RA1 HK3 INSC OCIAD2 TBCE SLC7A5 AIRE CEBPD IRF5 PSTPIP2 SLPI FBXO32 SPINK2 NME7 DKKL1 TNS2 ZNF544 MTARC1 TBL1Y PTCD2 TUBGCP5 BBS5 ATP6V1C1 ZNF14 EPHA4 EAPP MTRF1 CLU OLFML2A TIMM10B DCAF13 PHC1 MICAL2 NUAK1 APMAP MEIG1 HTRA1 GSTA4 PLTP JDP2 FKBP9 CEACAM8 PIWIL4 NFKBIA LAMC1 KLHL8 AKAP11 FAM110B KBTBD11 RPLP0 PPP4R1 ZFAND3 RBMS2 BDH2 SEPTIN11 EPRS1 NRGN ZNF697 AK3 CACNA1E SMKR1 LILRA4 QSOX1 MLKL MAP7D1 MRPL50 CDK5R1 GNRH1 LYRM2 GP6 AHRR ADAM12 GALNT12 NACC2 AZGP1 IRAK3 MAPK3 ZBED11 IKZF3 KPNA3 BTNL2 ABRAXAS1 SLC25A28 PXYLP1 PTGS1 LENG8 PZP KLRC4 SUPV3L1 FKBP5 TMEM18 IL10RA MS4A1 TSHB PDCD2L TESMIN FCMR OSBPL1A BTLA HAX1 ITGB3 PGM1 TIGIT GOLGA8A IL23R C3AR1 HSPBAP1 LYRM7 ESM1 KIAA0319 CAMK4 CAMP CCT2 GAB2 CD200R1 EGF EVPL KCNA3 TARP ABCD2 PPP1R17 MORC4 ZNF91 ALAS2 INAVA ZNF383 CYBRD1 PLBD1 SLCO3A1 GTF3C3 EVL ZNF687 OSGEPL1 HK2 NAIP TMEM190 ADPRM AKR1B1 ITGB3BP UTP14A UNC5CL CYP2U1 HPSE TGFA NANOS1 ZNF557 MGST1 NKAPD1 ZFP30 TMEM267 ATP7B CD177 SYP ATXN1L NLRC4 CNR2 MRPS10 HINT1 FECH ZNF331 SCRN1 KLHL13 CEP126 ABCB1 CD63 PLOD1 FGD4 SHISAL2A IGF1R CASD1 CKAP4 METTL21C CBX4 WARS2 CRIP1 SORT1 MORF4L2 PAK1IP1 RPL3L TMEM45B OLAH CD163 HSP90AA1 CKS1B KLRG1 WNT10B IQCB1 INPP5A MBOAT2 MED24 NKG7 PTCD3 SLC38A3 TKFC CPB2 CHTF18 MPND CXCR6 CRACR2B ITM2A MYL9 CAPNS2 ABCA13 MIIP SNRNP40 LRRC69 GPR27 RSPH9 TPRG1 RNASE1 CACNB2 ZDHHC19 ASPRV1 R3HDM1 JAK1 NSG1 TNN EML5 PADI4 DNASE1L3 MAPDA ACTR6 RORA AFG2A LIN7A FAM149A TRPM7 DUSP5 EOMES SAMD3 COX20 SMARCD3 GPR22 CLDN20 ZIK1 SLC41A2 TCF4 EIF2B3 CMPK2 LRFN1 RNF144B ERAP2 HK1 DNASE2 PGM5 KNTC1 SKIC8 MLLT1 EPHX4 WIPI1 ECE1 IL1R1 NFIA ZNF319 DCAF4 PMPCB MPP1 INTS7 MID2 GMIP TMEM45A IFT46 HP LSG1 RPS23 GZMK CLEC12B CD93 MMP8 MYCT1 HOMER3 TTC7B IL7R MTMR3 NDUFAF4 ZCCHC7 DDX27 RPS15A AP4S1 UBTD1 AZU1 PIK3R1 ERGIC1 TBC1D2 NDUFS4 CSRP3 TMEM144 DDB2 SSB DENND11 CYFIP1 IPO11 NMT2 PRLH SSRP1 CAMKK2 ZNF22 CRAT KCNE1 PLD1 GBE1 LTB4R NELL2 ZCCHC24 IDNK SESTD1 MAPK14 YME1L1 TNIK TUBE1 HSD3B7 DCAF1 PNPLA2 LHFPL2 CD8A CBS MIS18A BMPR2 SPHK1 IL24 ADISSP LY9 CORO1C CD59 DAPL1 AGAP6 AMPD3 SBF2 PGRMC1 PWP1 SKIC3 GTPBP8 GRINA EMILIN2 SRPK1 PLIN3 EXOSC7 SRSF7 SH3BP1 ZBTB20 ALOX15B DPP4 KDM7A MARCO S100A12 PPP1R3E ATP8B4 TP53BP2 TNFSF13 ZNF33B ECHDC2 ASPH UTP4 NAA25 GADD45A DPH5 XCL1 SMIM2 IFI27 HECW2 SLAMF6 CARF HPCAL4 ASGR2 F13A1 TMT1B SHOX CR1 RNF130 TIMMDC1 OSBPL3 TLR2 RASL12 EIF3H LRMDA CEBPA CLEC5A SUPT3H SHKBP1 PRKAB2 TM6SF1 B4GALT5 FAM209B CYP20A1 LUC7L INHBA CDKN3 PTRHD1 NUCKS1 TRPM2 GALT GPR18 GZMA STATH MTFP1 PLOD2 ZNHIT3 MAML3 MPHOSPH10 OTUD3 GSK3A CD3D CCPG1 CLTCL1 DAAM1 CDCA8 ZNF527 CCDC66 ABTB3 MPHOSPH9 ANKRD36 IL1R2 CEACAM4 FBXO27 S100A2 PDCD2 OTULINL ZNF566 RNASE3 TPST1 PLAGL1 PPM1K BRIX1 SLC22A15 THOC1 ANGPTL1 PGBD4 ZNF681 MRPL13 SRRM2 ZNF783 SMIM3 MPO TCF7 QRSL1 CEP68 APEX1 SNX21 CD101 DCAF16 LSMEM1 NHLH1 SUCNR1 LARP4 ZNF136 FAM111A RNF175 ZNF571 SLC9D1 PHB2 VSIR CHST13 AAK1 TBX21 TTC36 SLC25A40 USP13 PRKACB KIF18A ETS1 MAF RRM1 ZKSCAN8 RETN VDR AKR1C3 GUF1 TNF GFI1B KLRB1 ELP2 SRXN1 PFKFB4 HSPH1 THBS1 FASTKD4 TSPAN4 AGTRAP TK2 SEMA4A RPS24 WDCP SH2D1A LTF FGF9 RSAD1 ATP8A2 TBKBP1 PIK3R2 MCM8 OLR1 LAIR2 RABL3 SLC68A1 OLFM4 DOCK10 APCDD1 ODAM MS4A7 IL17RA KREMEN1 IFT57 ZC3H15 TMCO2 SLC66A2 USP32 LHFPL1 SETD6 PHOSPHO2 SATB1 CRISP3 NCOR2 HSPE1 OXER1 MEF2A MSRA TMEM121B PROS1 CSF2RA FAM169A RPL9 VCAN PARVB CIMAP1B SDAD1 THEM4 KIAA0319L SERPING1 PYCR3 MAFG GPD2 NRG1 CDC25B PROC PEAR1 GRPR ABCC2 HSP90AB1 COL4A4 SLC35D1 ICAM5 TSGA10 KDELR3 PRIM1 LMX1B TMEM106C SUPT16H GDE1 INTS14 TMEM42 ABCD1 GAS7 SECTM1 TRIM68 EPHB2 SLC24A4 TAF11 WDR59 TCN1 BMX NSUN7 DMRTC2 ADORA3 PCDHB3 CD3G RYR1 SUOX FCER1A KLHDC8A S100P GPR171 CHGA FAM107B POP5 ZNF610 ZNF195 SLC37A2 G6PD SH2D5 LRRC36 ZNF347 TNNT1 ABLIM1 TGFBR3 NGDN PTX3 TRPM4 ST3GAL6 CLDND1 MARVELD1 IRGM PHACTR2 ZNF260 CDH16 HLA-DRA MLPH TSHZ3 SLC22A14 HIP1 UTP20 DEFA4 SIRAL2 TRIP11 PTS NUFIP1 RHOH

Column: Table3.DOCX-0-The_topological_parameters_of_92_targets_in_core_network; Table8.XLSX-These_genes_of_KEGG_analysis-symbol
Caption: Click here for additional data file
Genes (92): HSP90AB1 FUS YWHAQ H3C7 HDAC5 SMAD2 H3C3 CCDC8 H3C4 MDM2 CUL2 U2AF2 H3C12 AR H3C2 RNF2 FN1 H3C6 HUWE1 CDK2 HDAC1 H3C11 CUL7 STAU1 SMAD3 HSPB1 RPA1 UBC SNW1 ESR1 RPA2 NPM1 YWHAE TRAF6 OBSL1 RELA SUZ12 EWSR1 VHL UBE2I HSPA5 HNRNPU PAN2 HSP90AA1 MAPK1 SMURF1 CREBBP CAND1 CTNNB1 CUL5 H3C1 FBXO6 ARRB2 YWHAB H3C8 HNRNPA1 AKT1 MCM2 COMMD3-BMI1 CUL1 RPA3 SIRT7 HSPA8 MYC EEF1A1 HSPA4 VCP TP53 TARDBP RPS27A YWHAZ H3C10 EGFR SRC BMI1 IKBKG CDK1 YWHAG XPO1 CDC5L CUL3 GRB2 VCAM1 BRCA1 PRKN APP COPS5 ITGA4 NTRK1 EED UBL4A EP300

Column: Table8.XLSX-These_genes_of_GO_analysis-symbol
Caption: Click here for additional data file
Genes (179): LMNA RPL37A HNRNPU RUVBL2 RPS19 RACK1 TRIM28 NUCLEOLIN XPO1 RAD21 EEF1A1 H3C1 SNW1 EGFR TARDBP RPL24 CD81 NEDD8 H3C11 HSPA9 FUS RPS3 EP300 CCDC8 DDX5 RPS9 PABPC1 RPS14 RPS4X VCAM1 ILF3 HNRNPR YWHAG UBC CLTC RPL14 ARRB2 MDM2 TUBB IGSF8 RPA3 RPS6 OBSL1 IKBKG RPS5 APP RPL13 YWHAE HSPA4 RPL18 CDC5L YWHAB SF3B3 RPS3A CAND1 ILF2 RPL4 RPS7 HDAC5 MAP3K1 HNRNPA1 EIF4A3 DDX3X CDK2 SFPQ HNRNPA2B1 RPL5 PKM SLC25A5 SYNCRIP H3C12 CUL2 RPL19 RPS8 CUL1 HNRNPH1 PAN2 CUL5 RPL22 PRKDC SRRM2 PRKN YWHAZ VCP RPL7A RPL7 DHX15 PSMA3 MAGOH TUBG1 STAU1 RPL38 EED RPS15A VHL XRCC6 RPS20 RPL31 SMURF1 EEF2 HSPB1 NPM1 RPS2 SIRT7 H2AX GAPDH RPL23 YBX1 RPS16 FLNA AURKA MCM2 CUL7 FBXO6 NTRK1 MCM5 RPSA FN1 CUL3 RPA1 RPL12 BRCA1 PXN HSP90AB1 U2AF2 ESR1 H3C7 RPL15 RPS27A RPS13 CUL4B CUL4A HSPD1 UBL4A H3C6 HSPA1A HSPA8 RPL11 SF3B1 H3C2 RPS25 RPS11 RPL3 H3C3 HSP90AA1 ACTB H3C4 GRB2 H3C10 SFN ITGA4 HSPA5 RPS10 RPL23A MAP3K14 RPA2 AHSA1 TRAF6 RPL10 ICAM1 HNRNPM MYH9 MYC HUWE1 H3C8 RPLP0 RNF2 NOP56 CEP250 HNRNPK YWHAQ DHX9 HSPA1B COPS5 RPS18 TP53 CTNNB1 EWSR1 RPL6
